Paper: PMC8192008
Gene lists read by software from the paper's tables and supplementary files (Rummagene). Names were converted to human gene symbols, whatever the organism studied; row order is not kept.

Column: pone.0252390.s006.xlsx-S3_Table-Gene_A
Caption: all junctions detected for each case (discordant genome as compared to reference genome), and **S3 Table**  List of mate-pair reads.List of all supporting reads for each junction in all cases that have at least 3 supporting reads. Number of associates: Number of mate-pair reads supporting the presence of the indicated junction. GeneA, GeneB: Gene interrupted by junction on either region.(XLSX)  Click here for additional data file
Genes (773): AAK1 AAMDC AARS1 ABAT ABCA1 ABCA3 ABCD3 ABHD3 ACACA ACO1 ACOX3 ADAMTS12 ADAMTSL3 ADAP1 ADCY1 ADCY3 ADGRB3 ADGRL2 ADGRL3 ADK AFF3 AGAP1 AGBL3 AGBL4 AGO3 AGPS AGRN AHDC1 AK9 AKAP12 ALDH2 ALK AMN ANAPC5 ANK1 ANK2 ANK3 ANKRD12 ANKRD13B ANKS1B ANLN ANO6 ANXA4 AOAH AP1S1 AP3D1 APAF1 APP ARFGEF2 ARHGEF2 ARHGEF3 ARHGEF7 ARHGEF9 ARID1B ARRB1 ARSF ARVCF ASAP1 ASB6 ASCC1 ASH1L ASPM ATG13 ATL3 ATP11B ATP8B3 ATRX ATXN1 ATXN7 AUTS2 AXIN1 BABAM2 BBS9 BBX BCAR3 BCL2L14 BCO1 BICD1 BICDL2 BIRC5 BMAL2 BRD4 BRD8 BSN BTF3L4 BUD13 C16orf96 C6 C6orf89 CAAP1 CACNA1C CACNA2D2 CACNB4 CADM1 CAMK2A CAPN1 CAPN3 CASP7 CASP8 CASTOR2 CASZ1 CBFA2T2 CBX8 CCDC170 CCDC32 CCM2 CCNK CCR6 CCSER1 CD151 CD164L2 CD2AP CDC42EP2 CDC73 CDH12 CDH23 CDH3 CDHR3 CDK11A CDK11B CDK12 CDK13 CDK19 CEACAM19 CELSR1 CEP128 CEP85L CERS6 CFAP100 CFAP91 CFTR CGB8 CGRRF1 CHD7 CHD9 CHTOP CKAP2L CLASP2 CLCN2 CLEC16A CLEC6A CLSTN1 CLTC CMIP CMKLR1 CNOT4 CNTN5 CNTNAP1 CNTNAP2 CNTNAP5 COL19A1 COL21A1 COL23A1 COPG2 COTL1 CPEB1 CPVL CRKL CRYBG1 CSAD CSF1 CSMD1 CSMD3 CSNK2A2IP CSTPP1 CTBP2 CTNNA3 CUX1 CUX2 CX3CR1 CYB561D2 DAB1 DAP3 DAPK2 DCAF1 DCDC2 DCP1B DCTN4 DDI2 DDX4 DDX50 DDX60L DEAF1 DECR2 DEPDC1B DGKB DGKQ DHFR DIP2C DISP1 DLC1 DLGAP1 DLGAP4 DMD DNAAF9 DNAH14 DNAH5 DNAI4 DNAJC8 DNM2 DOCK2 DPP6 DPY19L3 DRC3 DRC9 DRG2 DST DTWD2 DYNC1H1 DYNC1LI1 DYNC1LI2 DYNC2I2 DYRK1A DZIP1 EEPD1 EFCC1 EGFLAM EIF2B3 EIF4B ELF5 ELMOD3 ELOVL6 EMILIN2 EML1 EML4 ENPP2 EP300 EPB41 EPB41L2 EPHA6 EPS8 ERBB4 ESR1 ETF1 ETNK1 ETNK2 EVI5 EVL EWSR1 EXOC6B EYA3 FA2H FAM120A FAM153A FAM219A FARP1 FARS2 FBLN2 FBXL18 FBXL20 FBXO11 FBXW8 FGD4 FGD6 FGFR1 FGFR2 FGFRL1 FGR FHIT FILIP1 FKBP5 FLVCR2 FNBP1L FNDC3B FOXK1 FOXR1 FRMD4B FRMD5 FRMD8 FUT8 FXYD5 GAB2 GABRA2 GABRG3 GAN GARNL3 GAS7 GATAD2A GATAD2B GFM1 GLB1 GLDC GLIS1 GMDS GMEB1 GMEB2 GML GNA13 GNAI2 GNAL GNAO1 GNB1 GPC5 GPC6 GPHN GPHRA GPR107 GPR152 GPR155 GPR19 GREB1 GREB1L GRIA3 GRIK2 GRIK3 GRIN2A GRM8 GSTM5 GTF2IRD2B GTSE1 H2BC17 H2BC18 H3-3A HACD4 HADH HDLBP HECW1 HEMK1 HIBADH HIP1 HIP1R HIPK3 HIVEP1 HMGB1 HMGCL HNMT HNRNPA2B1 HNRNPLL HRK HS6ST3 HSPA2 HTR4 HYCC2 IFT140 IFT81 IGF1R IGF2BP2 IGSF23 IKZF3 IKZF4 INO80 INPP4A INPP4B IP6K1 IRF2 ITPKC JAG2 JAK1 KANSL1 KAT6B KAZN KCMF1 KCNAB1 KCNB2 KCNIP3 KCNIP4 KCNK3 KCNMA1 KCNN1 KCNS3 KCTD1 KCTD8 KDM6A KHDRBS1 KIAA0319L KIAA1217 KIF1A KIF24 KIF26B KLF8 KLHL26 L3MBTL4 LAPTM5 LAT2 LEPR LGR5 LIMS2 LIN9 LINC02210-CRHR1 LINGO2 LITAF LMTK2 LOC400499 LRIG1 LRIT2 LRP1B LRRC14B LRRC4C LRRC8B LRRC8C LSAMP LSM14A LTBP1 LTBP2 LYST MACROD2 MAGI1 MAGI2 MAN1B1 MAP3K2 MAP3K6 MAPK10 MAPRE2 MARK3 MATN2 MCF2L MCM4 MCPH1 MCU MDGA1 MDGA2 MECOM MED13L MED26 MEIS1 METTL24 MGAM MGAT4C MIB1 MICU3 MID1 MME MMP24-AS1-EDEM2 MNAT1 MRPS23 MSI2 MSL1 MTA3 MTMR2 MUC4 MUS81 MYH11 MYLIP MYO10 MYO5A MYO7B MYO9A MYO9B MYOF MYOM1 MYT1L NAALADL1 NAALADL2 NACC1 NAV2 NBAS NBEA NCALD NCOR2 NDST1 NDUFAF2 NEDD9 NELFA NF2 NFATC3 NFIA NFIX NHSL2 NIPA2 NIPAL1 NLGN1 NOTCH3 NPAS3 NPLOC4 NPNT NPRL3 NR6A1 NRCAM NRF1 NRXN3 NSD2 NSUN3 NT5C2 NTN4 NUMB OPRM1 ORC4 OS9 OSBPL1A PACRG PACS1 PALM2AKAP2 PARD3 PAWR PBX3 PC PCGF3 PDCD2L PDE1C PDE2A PDE4C PDE4D PEX5L PHACTR3 PHACTR4 PHC1 PHC3 PHF14 PHGR1 PHKB PIP4K2A PIP4K2B PIP5K1A PIWIL2 PKD1L1 PLAG1 PLB1 PLCB1 PLCB4 PLCL1 PLEC PLEKHA6 PLEKHM2 PLIN4 PLXNC1 PMEL PNMT POFUT1 POLK POLN PPARGC1A PPP1CB PPP2R5C PPP4R2 PRELP PRIM2 PRKAR1B PRKCE PRKCI PRKCZ PRKG1 PRKN PRKX PRRC2B PRSS3 PSMA6 PSMD3 PSME3 PSPC1 PTK2 PTPN23 PTPRD PTPRG PTPRS PVR PWWP3A PXDNL QSER1 R3HDM2 RAB11FIP4 RAB3B RAB5C RAD51B RALGAPA1 RALYL RANBP17 RAP1GDS1 RAPGEF2 RAPGEF5 RARA RBBP8 RBM10 RCOR1 REL RELCH RERE RESF1 RETREG3 REV1 RGS12 RIF1 RNF115 RNF169 RNF217 ROR1 RPS3 RPS6KA2 RPTOR RSBN1L RSF1 RSRC1 RYR3 S1PR2 SACM1L SACS SAMD12 SBNO2 SCAF4 SCFD2 SDR9C7 SEC16A SEC22C SEC62 SECISBP2L SEL1L3 SELENOI SEMA4D SEMA4F SEMA5A SERINC3 SGCG SGPL1 SH3BP4 SHCBP1 SIN3A SKAP1 SKAP2 SLC12A7 SLC13A4 SLC25A26 SLC2A7 SLC47A2 SLC4A5 SLC5A9 SLC60A1 SLC6A16 SLC71A2 SLCO1B1 SLCO2B1 SLF2 SLIT3 SMARCA4 SMARCC1 SMCHD1 SMIM13 SMPDL3B SNTG1 SNX27 SNX4 SOCS7 SOX5 SP1 SPAST SPATA16 SPATS2 SPC24 SPIDR SPIRE1 SPMIP6 SPSB3 SPTAN1 SRBD1 SRGAP2 SRGAP3 SSH2 STAC STAG1 STIM1 STK33 STON1-GTF2A1L STRIP2 STS STX6 STXBP6 SYCE2 SYNE1 SYNPR SYT2 TAF5 TALDO1 TAOK2 TBC1D15 TBC1D30 TBL1XR1 TBX21 TCEA3 TCEANC2 TCERG1 TDRD9 TEKT5 TENM3 TESMIN TET3 TEX10 TEX2 TFDP2 THRAP3 THSD4 THSD7B THUMPD3 TLR5 TM9SF4 TMC1 TMEM123 TMEM150B TMEM196 TMEM222 TMEM53 TMEM68 TMPO TNFRSF11B TNK1 TNS3 TOGARAM2 TOM1L2 TOMM6 TOX TPK1 TPTE2 TRA2B TRAPPC9 TRNAU1AP TRNP1 TRPS1 TSPAN18 TTC28 TULP4 TXNDC16 UACA UBA3 UBE2H UBE2J2 UBE2QL1 UBR2 ULK4 UPP2 URM1 USH2A USP11 USP15 USP25 USP32 USP33 USP34 USP4 USP6NL UST VEGFA VMP1 VPS13D VPS39 VRK2 VWA8 WASHC5 WBP1L WDR7 WDR70 WDR88 WNT9B XKR4 XKR6 XPOT YY1 ZBTB20 ZBTB44 ZBTB7C ZC3H4 ZC3HAV1 ZCCHC7 ZCWPW1 ZDHHC4 ZFAND3 ZFPM2 ZFYVE28 ZFYVE9 ZKSCAN2 ZMYND8 ZNF10 ZNF195 ZNF362 ZNF490 ZNF536 ZNF730 ZNF732 ZNF76 ZNF791 ZNF83 ZNF850 ZNF862 ZNRF3 ZRANB3 ZSWIM4 ZSWIM5

Column: pone.0252390.s006.xlsx-S3_Table-Gene_B
Genes (797): A2ML1 AADACL4 ABCA13 ABCA4 ABL1 ABLIM1 ACACB ACKR2 ACLY ACO2 ACOT6 ACSF3 ACSM4 ACTR3 ADAM18 ADAM32 ADAMTS20 ADCY1 ADCY8 ADGRE3 ADGRE5 ADK AGAP1 AGO2 AGO3 AHDC1 AKAIN1 AKAP12 AKAP8L AKTIP ALG8 ALK AMBRA1 AMD1 AMHR2 AMMECR1L ANK2 ANK3 ANKDD1B ANKS1B ANP32B APAF1 APOL3 ARHGAP29 ARHGAP39 ARHGEF7 ARID1B ARSF ARSL ASAP3 ASXL2 ATG14 ATM ATP10B ATP6V0A1 ATRN ATRX ATXN1 ATXN7 AUTS2 AZIN1 B4GALNT3 B4GALT5 BATF BAZ2B BCAM BCAR1 BCAS4 BCKDHA BDP1 BECN1 BICD1 BICDL1 BLOC1S2 BLTP3B BOK BRI3 BSND C11orf24 C13orf46 C18orf54 C6orf89 C9orf78 CABIN1 CACNA1A CACNA1C CACNA1I CACNB1 CACNG2 CADM2 CALD1 CAMTA1 CAPZB CARM1 CAVIN1 CBFB CBX5 CC2D1A CCAR1 CCDC149 CCDC170 CCDC171 CCDC178 CCDC6 CCDC91 CCSER1 CCT3 CD2 CD2AP CD99L2 CDC42BPB CDC6 CDH12 CDH18 CDH4 CDHR1 CDK11B CDK13 CDK19 CDK6 CECR2 CELF3 CELSR1 CEMIP CENPH CEP128 CEP131 CEP192 CEP89 CERK CERS6 CHCHD3 CHCHD6 CHD9 CHEK2 CHN2 CHODL CHST10 CIAO2A CISH CLEC16A CLPTM1 CLTCL1 CMIP CNNM2 CNOT10 CNOT4 CNTN5 CNTNAP2 CNTNAP5 COL23A1 CORIN COX6B1 CRACDL CRPPA CRTAP CSF1R CSMD1 CSMD3 CSNK1G2 CTCF CTNNA1 CTNNA3 CTPS2 CUEDC1 CUL2 CUX1 CUX2 CYB5B DAGLB DBT DCAF5 DCAKD DCC DDB2 DDX10 DENND1B DENND5B DEPDC1B DGKB DIAPH2 DIP2C DISP1 DLD DLG2 DLG5 DLGAP1 DMD DMPK DMXL1 DNAH17 DNAJA3 DOCK6 DOCK9 DOT1L DPP6 DPY19L2 DRC5 DST DTNA DTX2 DTX3 DYNC1H1 DYNC1LI1 DYNLT5 DYRK1A DYRK3 ECT2 EEPD1 EFCAB13 EFCAB8 EFNA2 EHF EIF2B3 ELK1 ELK3 ELL ELP2 EML4 EPB41 EPHA2 EPHX1 EPS15L1 EPS8L2 ERBB2 ERBB4 ERO1A ESR1 ETNPPL EXD3 EXOC6B EYA2 FAM181A FAM227A FANCL FAR2 FARP1 FARS2 FBXL20 FBXO11 FBXO47 FBXO7 FBXW8 FCGRT FCHSD2 FFAR4 FGFR2 FGFR3 FHIT FHOD3 FKBP11 FLT3LG FMNL2 FOXN3 FOXR1 FRMD8 FRMPD4 FSD1L FUT8 GAB3 GABBR2 GABRG3 GALK2 GALNTL6 GATAD2A GATAD2B GATM GCAT GCDH GGPS1 GINS1 GLI2 GMDS GMEB1 GOLGA1 GPC5 GPC6 GPHN GPI GPR137B GPR176 GPS1 GRAMD2B GREB1L GRIK2 GRIP1 GRK6 GSDMB GSK3B GSPT2 GUCY2F HDAC5 HDAC8 HECTD4 HEMGN HEMK1 HHLA2 HIBCH HIVEP1 HMBS HMCN1 HMCN2 HMGCLL1 HNRNPK HS6ST1 HS6ST3 HSPH1 IFFO1 IGF1R IKZF3 IL1RAPL1 IL27 ILF3 IMMT IMPA2 INPP4B INTS12 IP6K1 IPO8 ITFG1 ITGA3 ITGA7 JADE3 JAK3 JAKMIP1 JMJD1C KANSL1 KANTR KCNC3 KCNK7 KCNQ5 KCNU1 KCTD2 KDM6A KEAP1 KIAA0319 KIAA1217 KIAA1549L KIAA1671 KIF3B KLC1 KLF16 KLHL5 KRT8 KSR2 L3MBTL4 LAMA1 LARGE1 LAT2 LATS1 LCN12 LDLRAD4 LGR5 LHFPL4 LIMK2 LIMS2 LLGL2 LMF1 LMNA LOC400499 LPIN1 LRMDA LRP1B LRRC15 LRRC4C LRRC63 LSAMP LTBP3 LYN MACROD1 MACROD2 MAGI2 MAOB MAP3K2 MAP3K3 MAP4 MAP6 MAPKAPK5 MAPRE1 MAPRE2 MAPT MARK2 MARK3 MASP2 MATN2 MBD5 MBNL1 MCM9 MDGA2 MECOM MED13L MEF2A MEGF10 MEI1 MERTK METTL24 MFSD1 MFSD11 MGAT4C MIER1 MIGA2 MLXIP MMP20 MNAT1 MOK MPRIP MRPL4 MSH2 MSI2 MTA3 MTCH1 MTCL1 MTIF2 MTMR3 MTMR8 MTSS2 MVP MYADML2 MYDGF MYL12B MYO10 MYO15B MYO18A MYO1D MYO5A MYO5C MYOM1 NAALADL1 NAALADL2 NAMPT NANOS3 NATD1 NBDY NBEA NCEH1 NCOR2 NDC1 NDUFB6 NEGR1 NEK5 NELFB NEXN NF1 NFIX NHS NIPSNAP1 NKX3-1 NOMO1 NOMO3 NPAS3 NR1D1 NRG3 NRXN2 NRXN3 NSUN5 NUDT2 NUFIP2 NUMB NUP210L NWD1 NWD2 ODF2 OPN5 OPRM1 OSBP2 OTOF P4HA1 PACRG PALLD PALM2AKAP2 PARVG PAWR PBLD PBRM1 PBX3 PCDH15 PCID2 PDCD11 PDE4D PDK1 PEPD PHACTR3 PHACTR4 PHF8 PHKB PIGQ PIGR PIN4 PISD PKN3 PKP4 PLA2G5 PLA2G6 PLCB2 PLCB4 PLCD3 PLEKHG6 PLEKHS1 PLPPR1 PLXDC1 PNKD PNKP PODXL POGZ POLI POLN POLR1B POU5F1 PPARA PPM1D PPM1H PPP1R12B PPP1R1A PPP2R2B PPP4R1 PRDM16 PRKCA PRKCE PRKG1 PRKN PRMT7 PRPF38A PRPF8 PRR14 PRRC2B PRRG2 PSD2 PSG9 PTAR1 PTBP3 PTCH2 PTK2 PTK7 PTP4A2 PTPN11 PTPN13 PTPN2 PTPN4 PTPRD PTPRE PTPRG PTPRJ PTPRM PTPRT PTPRU PYM1 QRSL1 R3HDM1 R3HDML RAB11FIP3 RAB31 RAB3IL1 RAB40C RALGAPA1 RANGAP1 RASSF2 RASSF5 RAVER1 RBL1 RELCH RESF1 RGPD5 RGS22 RHBDD1 RHNO1 RIPOR1 RMND1 RND1 RNF216 RNF24 RNF41 RPH3A RPH3AL RPRD2 RPS6KB1 RPSA2 RRM2B RSBN1L RSF1 RSL1D1 RSRC1 RTBDN RUFY4 RYR1 SAE1 SAFB SAFB2 SAMD12 SAMD4A SAMD7 SASH1 SCAMP2 SCAPER SCTR SEC14L2 SEMA3A SENP6 SFI1 SGSM1 SH2B2 SHISA9 SIDT2 SIN3A SKAP1 SLA2 SLC10A6 SLC12A6 SLC12A7 SLC22A24 SLC25A53 SLC2A5 SLC35E1 SLC35G2 SLC37A1 SLC38A12 SLC44A3 SLC6A20 SLC9A1 SLIT3 SLX4IP SMARCA1 SMARCA4 SMARCC1 SMARCC2 SMCHD1 SMG6 SMPDL3B SMURF2 SMYD3 SNTB1 SNX29 SNX30 SNX9 SORBS2 SORCS3 SOX5 SP7 SPAG16 SPAST SPATC1L SPATS2 SPIDR SPOPL SPTB SRC SRGAP1 SRGAP3 SRP68 SRPK2 SSH2 STARD3 STARD9 STAT5B STAU2 STK33 STON1-GTF2A1L STON2 STXBP6 SUCLG2 SULF2 SVEP1 SWI5 SYCP2 SYNE1 SYNPR SYP SYT16 TAC3 TAF4 TAFA2 TAFA5 TANGO2 TANK TAOK1 TAX1BP1 TBC1D1 TBC1D12 TBL1XR1 TCF12 TCF7L1 TDRD9 TENM2 TENM3 TENM4 TEX28 TFDP2 THAP5 THSD4 THSD7A THSD7B TJP1 TM2D1 TMC1 TMED10 TMEM117 TMEM181 TMEM182 TMEM217 TMEM240 TMEM51 TMEM63C TMTC1 TNFAIP2 TNPO2 TNRC18 TOP6BL TOX TPGS2 TPK1 TPRG1 TPX2 TRAF7 TRAPPC9 TRO TSC2 TSC22D4 TSHZ3 TSLIG3B TSPAN4 TTC7B TXNRD2 TYK2 TYW1 UACA UAP1L1 UBE2L3 UBE2N UBE2O UBE2V2 UBR5 ULK4 UQCC1 USP10 USP2 USP25 USP34 USP43 USP6NL VGLL3 VMP1 VPS39 VSTM1 VSTM2L VTI1A VWA8 WASF3 WDR33 WDR7 WDR70 WDSUB1 WFDC8 WFDC9 WIF1 WNK3 WNT5B XIAP XKR4 XPO1 XRRA1 YAP1 YJU2B YY1AP1 ZBTB20 ZBTB44 ZBTB46 ZC2HC1C ZC3H6 ZC3HAV1 ZCCHC7 ZCWPW1 ZDHHC13 ZDHHC14 ZER1 ZFAND3 ZFPM2 ZFYVE9 ZHX3 ZMAT1 ZMYND8 ZNF112 ZNF143 ZNF160 ZNF207 ZNF268 ZNF273 ZNF333 ZNF41 ZNF48 ZNF536 ZNF548 ZNF681 ZNF70 ZNF716 ZNF75A ZNF846 ZNG1B ZNRF3

Column: pone.0252390.s005.xlsx-S2_Table-Gene_A
Caption: MPseq data available without compromising patient privacy concerns, we have added two supplemental tables: **S2 Table**  List of junctions.All junctions detected in each case using the BIMA algorithm with at least 3 supporting reads following mate pair sequencing. Number of associates: Number of mate-pair reads supporting the presence of the indicated junction. GeneA, GeneB: Gene interrupted by junction on either region.(XLSX)  Click here for additional data file
Genes (792): AAK1 AAMDC AARS1 ABAT ABCA1 ABCA3 ABCD3 ABHD3 ACACA ACO1 ACOX3 ADAMTS12 ADAMTSL3 ADAP1 ADCY1 ADCY3 ADGRB3 ADGRL2 ADGRL3 ADK AFF3 AGAP1 AGBL3 AGBL4 AGO3 AGPS AGRN AHDC1 AK9 AKAP12 ALDH2 ALK AMN ANAPC5 ANK1 ANK2 ANK3 ANKRD12 ANKRD13B ANKS1B ANLN ANO6 ANXA4 AOAH AP1S1 AP3D1 AP3S2 APAF1 APP ARFGEF2 ARHGEF2 ARHGEF3 ARHGEF7 ARHGEF9 ARID1B ARRB1 ARSF ARVCF ASAP1 ASB6 ASCC1 ASH1L ASPM ATG13 ATL3 ATM ATP11B ATP8B3 ATRX ATXN1 ATXN7 AUTS2 AXIN1 BABAM2 BBS1 BBS9 BBX BCAR3 BCL2L14 BCO1 BICD1 BICDL2 BIRC5 BMAL2 BRD4 BRD8 BSN BTF3L4 BUD13 C16orf96 C17orf78 C19orf44 C6 C6orf89 CAAP1 CACNA1C CACNA2D2 CACNB4 CADM1 CAMK2A CAPN1 CAPN3 CASP7 CASP8 CASTOR2 CASZ1 CBFA2T2 CBX8 CCDC170 CCDC183 CCDC32 CCM2 CCNK CCR6 CCSER1 CD151 CD164L2 CD2AP CDC42EP2 CDH12 CDH23 CDHR3 CDK11A CDK11B CDK12 CDK13 CDK19 CEACAM19 CELSR1 CEP128 CEP85L CERS1 CERS6 CFAP100 CFAP91 CFTR CGB8 CGRRF1 CHD7 CHD9 CHTOP CHURC1 CKAP2L CLASP2 CLCN2 CLEC16A CLEC6A CLSTN1 CLTC CMIP CMKLR1 CMSS1 CNOT4 CNTN5 CNTNAP1 CNTNAP2 CNTNAP5 COL19A1 COL21A1 COL23A1 COPG2 COTL1 CPVL CRKL CRYBG1 CRYZL2P-SEC16B CSAD CSF1 CSMD1 CSMD3 CSNK2A2IP CSTPP1 CTBP2 CTNNA3 CUX1 CUX2 CX3CR1 CYB561D2 DAB1 DAP3 DAPK2 DCAF1 DCDC2 DCP1B DCTN4 DDI2 DDX4 DDX50 DDX60L DEAF1 DECR2 DEPDC1B DGKB DGKQ DHFR DIP2C DISP1 DLC1 DLGAP1 DLGAP4 DMD DNAAF9 DNAH14 DNAH5 DNAI4 DNAJC8 DNM2 DOCK2 DPP6 DPY19L3 DRC3 DRC9 DRG2 DST DTWD2 DYNC1H1 DYNC1LI1 DYNC1LI2 DYNC2I2 DYRK1A DZIP1 EEPD1 EFCC1 EGFLAM EIF2B3 EIF4B ELF5 ELMOD3 ELOVL6 EMILIN2 EML1 EML4 ENPP2 EP300 EPB41 EPB41L2 EPHA6 EPS8 ERBB4 ESR1 ETF1 ETNK1 ETNK2 EVI5 EVL EWSR1 EXOC6B EYA3 FA2H FAM120A FAM153A FAM219A FARP1 FARS2 FBLN2 FBXL18 FBXL20 FBXO11 FBXO24 FBXW8 FGD4 FGD6 FGFR1 FGFR2 FGFRL1 FGR FHIT FILIP1 FKBP5 FLVCR2 FNBP1L FNDC3B FOXK1 FOXR1 FRMD4B FRMD5 FRMD8 FUT8 FXYD5 GAB2 GABRA2 GABRG3 GAN GARNL3 GAS7 GATAD2A GATAD2B GFM1 GLB1 GLDC GLIS1 GMDS GMEB1 GMEB2 GML GNA13 GNAI2 GNAL GNAO1 GNB1 GPC5 GPC6 GPHN GPHRA GPR107 GPR152 GPR155 GPR19 GREB1 GREB1L GRIA3 GRIK2 GRIK3 GRIN2A GRM8 GSTM5 GTF2I GTF2IRD2B GTSE1 H2BC17 H2BC18 H3-3A HACD4 HADH HDLBP HECW1 HEMK1 HIBADH HIP1 HIP1R HIPK3 HIVEP1 HMGB1 HMGCL HNMT HNRNPA2B1 HNRNPLL HRK HS6ST3 HSPA2 HTR4 HYCC2 IFT140 IFT81 IGF1R IGF2BP2 IGH IGL IGSF23 IKZF3 IKZF4 INO80 INPP4A INPP4B IP6K1 IRF2 ITFG2 ITPKC JAG2 JAK1 KANSL1 KAT6B KAZN KCMF1 KCNAB1 KCNB2 KCNIP3 KCNIP4 KCNK3 KCNMA1 KCNN1 KCNS3 KCTD1 KCTD8 KDM6A KHDRBS1 KIAA0319L KIAA1217 KIF1A KIF24 KIF26B KLF8 KLHL26 KMT2A L3MBTL4 LAPTM5 LARS2 LAT2 LEPR LGR5 LIMS2 LIN9 LINC02210-CRHR1 LINGO2 LITAF LMTK2 LOC400499 LRIG1 LRIT2 LRP1B LRRC14B LRRC4C LRRC8B LRRC8C LSAMP LSM14A LTB4R LTBP1 LTBP2 LYST MACROD2 MAGI1 MAGI2 MAN1B1 MAP3K2 MAP3K6 MAPK10 MAPRE2 MARK3 MATN2 MCF2L MCM4 MCPH1 MCU MDGA1 MDGA2 MECOM MED13L MED26 MEIS1 METTL24 MGAM MGAT4C MIB1 MICU3 MID1 MME MMP24-AS1-EDEM2 MNAT1 MRPS23 MSI2 MSL1 MTA3 MTMR2 MUC4 MUS81 MYH11 MYLIP MYO10 MYO5A MYO7B MYO9A MYO9B MYOF MYOM1 MYT1L NAALADL1 NAALADL2 NACC1 NAV2 NBAS NBEA NCALD NCOR2 NDST1 NDUFAF2 NEDD9 NEGR1 NELFA NF2 NFATC3 NFIA NFIX NHSL2 NIPA2 NIPAL1 NLGN1 NOTCH3 NPAS3 NPLOC4 NPNT NPRL3 NR6A1 NRCAM NRF1 NRXN3 NSD2 NSUN3 NT5C2 NTN4 NUMB OPRM1 ORC4 OS9 OSBPL1A PACRG PACS1 PALM2AKAP2 PARD3 PAWR PBX3 PC PCGF3 PDCD2L PDE1C PDE2A PDE4C PDE4D PEX5L PHACTR3 PHACTR4 PHC1 PHC3 PHF14 PHGR1 PHKB PILRB PIP4K2A PIP4K2B PIP5K1A PIWIL2 PKD1L1 PLAG1 PLB1 PLCB1 PLCB4 PLCL1 PLEC PLEKHA6 PLEKHM2 PLIN4 PLXNC1 PMEL PNMT POFUT1 POLK POLN PPARGC1A PPP1CB PPP2R5C PPP4R2 PRELP PRIM2 PRKAR1B PRKCE PRKCI PRKCZ PRKG1 PRKN PRKX PRRC2B PRSS3 PSMA6 PSMD3 PSME3 PSPC1 PTK2 PTPN23 PTPRD PTPRG PTPRS PVR PWWP3A PXDNL QSER1 R3HDM2 RAB11FIP4 RAB3B RAB5C RAD51B RALGAPA1 RALYL RANBP17 RAP1GDS1 RAPGEF2 RAPGEF5 RARA RBBP8 RBM10 RCOR1 REL RELCH RERE RETREG3 REV1 RGS12 RIF1 RNF115 RNF169 RNF217 ROR1 RPS3 RPS6KA2 RPTOR RSBN1L RSF1 RSRC1 RYR3 S1PR2 SACM1L SACS SAMD12 SBNO2 SCAF4 SCFD2 SDR9C7 SEC16A SEC22C SEC62 SECISBP2L SEL1L3 SELENOI SEMA4D SEMA4F SEMA5A SERINC3 SGCG SGPL1 SH3BP4 SHCBP1 SIN3A SKAP1 SKAP2 SLC12A7 SLC13A4 SLC25A26 SLC2A7 SLC4A5 SLC5A9 SLC60A1 SLC6A16 SLC71A2 SLCO1B1 SLCO2B1 SLF2 SLIT3 SMARCA4 SMARCC1 SMCHD1 SMIM13 SMPDL3B SNTG1 SNX27 SNX4 SOCS7 SORCS3 SOX5 SP1 SPAST SPATS2 SPC24 SPECC1L SPIDR SPIRE1 SPMIP6 SPSB3 SPTAN1 SRBD1 SRGAP2 SRGAP3 SSH2 STAC STAG1 STIM1 STK33 STON1 STON1-GTF2A1L STRIP2 STS STX6 STXBP6 SYCE2 SYNE1 SYNJ2 SYNPR SYT2 TAF5 TALDO1 TAOK2 TBC1D15 TBC1D30 TBL1XR1 TBX21 TCEA3 TCEANC2 TCERG1 TDRD9 TEKT5 TENM3 TESMIN TET3 TEX10 TEX2 TFDP2 THRAP3 THSD4 THSD7B THUMPD3 TLR5 TM9SF4 TMC1 TMEM123 TMEM150B TMEM196 TMEM222 TMEM53 TMEM68 TMPO TNFRSF11B TNK1 TNS3 TOGARAM2 TOM1L2 TOMM6 TOX TPK1 TPTE2 TRA TRA2B TRAPPC9 TRIM39 TRNAU1AP TRNP1 TRPS1 TSPAN18 TTC28 TULP4 TXNDC16 UACA UBA3 UBE2H UBE2J2 UBE2QL1 UBR2 ULK4 UPP2 URM1 USH2A USP11 USP15 USP25 USP32 USP33 USP34 USP4 USP6NL UST VEGFA VMP1 VPS13D VRK2 VWA8 WASHC5 WBP1L WDR7 WDR70 WDR88 WNT9B XKR4 XKR6 XPOT YY1 ZBTB20 ZBTB44 ZBTB7C ZC3H4 ZC3HAV1 ZCCHC7 ZCWPW1 ZDHHC4 ZFAND3 ZFPM2 ZFYVE28 ZFYVE9 ZKSCAN2 ZMYND8 ZNF10 ZNF195 ZNF362 ZNF490 ZNF536 ZNF730 ZNF732 ZNF76 ZNF791 ZNF83 ZNF850 ZNF862 ZNRF3 ZRANB3 ZSWIM4 ZSWIM5

Column: pone.0252390.s005.xlsx-S2_Table-Gene_B
Genes (829): A2ML1 AADACL4 AAMDC ABCA13 ABCA4 ABL1 ABLIM1 ACACB ACKR2 ACLY ACO2 ACOT6 ACSF3 ACSM4 ACTR3 ADAM18 ADAM32 ADAMTS20 ADCY1 ADCY8 ADGRE3 ADGRE5 ADK AGAP1 AGO2 AGO3 AHDC1 AKAIN1 AKAP12 AKAP8L AKTIP ALG11 ALG8 ALK AMBRA1 AMD1 AMHR2 AMMECR1L ANK2 ANK3 ANKDD1B ANKS1B ANP32B APAF1 APOL3 ARHGAP19 ARHGAP29 ARHGAP39 ARHGEF7 ARID1B ARSF ARSL ASAP3 ASXL2 ATF7 ATG14 ATM ATP10B ATP6V0A1 ATRN ATRX ATXN1 ATXN7 AUTS2 AZIN1 B4GALNT3 B4GALT5 BATF BAZ2B BCAM BCAR1 BCAR3 BCAS4 BCKDHA BDP1 BECN1 BICD1 BICDL1 BIRC6 BLOC1S2 BLTP3B BOK BRI3 BSND C11orf24 C13orf46 C18orf54 C6orf89 C9orf78 CABIN1 CACNA1A CACNA1C CACNA1I CACNB1 CACNG2 CADM2 CALD1 CAMTA1 CAPZB CARM1 CAVIN1 CBFB CBX5 CC2D1A CCAR1 CCDC149 CCDC170 CCDC171 CCDC178 CCDC183 CCDC6 CCDC91 CCSER1 CCT3 CD2 CD2AP CD99L2 CDC42BPB CDC6 CDH12 CDH18 CDH4 CDHR1 CDK11B CDK13 CDK19 CDK6 CECR2 CELF3 CELSR1 CEMIP CENPH CEP128 CEP131 CEP192 CEP89 CERK CERS6 CHCHD3 CHCHD6 CHD9 CHEK2 CHN2 CHODL CHST10 CIAO2A CISH CLEC16A CLPTM1 CLTCL1 CLYBL CMIP CNNM2 CNOT10 CNOT4 CNTN5 CNTNAP2 CNTNAP5 COL23A1 CORIN COX6B1 CRACDL CRPPA CRTAP CSF1R CSMD1 CSMD3 CSNK1G2 CTCF CTNNA1 CTNNA3 CTPS2 CUEDC1 CUL2 CUX1 CUX2 CYB5B DAGLB DBT DCAF5 DCAKD DCC DDB2 DDX10 DENND1B DENND5B DEPDC1B DGKB DIAPH2 DIP2C DISP1 DLD DLG2 DLG5 DLGAP1 DMD DMPK DMXL1 DNAH17 DNAJA3 DOCK6 DOCK9 DOT1L DPP6 DPY19L2 DRC5 DSG4 DST DTNA DTX2 DTX3 DYNC1H1 DYNC1LI1 DYNLT5 DYRK1A DYRK3 ECT2 EDEM2 EEPD1 EFCAB13 EFCAB8 EFNA2 EHF EIF2B3 EIF4A1 ELK1 ELK3 ELL ELP2 EML4 EPB41 EPHA2 EPHX1 EPS15L1 EPS8L2 ERBB2 ERBB4 ERO1A ERV3-1 ESR1 ETNPPL EXD3 EXOC6B EYA2 FAM181A FAM227A FANCL FAR2 FARP1 FARS2 FBXL20 FBXO11 FBXO47 FBXO7 FBXW8 FCGRT FCHSD2 FFAR4 FGFR2 FGFR3 FHIT FHOD3 FKBP11 FLT3LG FMNL2 FOXN3 FOXR1 FRMD8 FRMPD4 FSD1L FUT8 GAB3 GABBR2 GABRG3 GALK2 GALNTL6 GATAD2A GATAD2B GATM GCAT GCDH GGPS1 GINS1 GLI2 GMDS GMEB1 GOLGA1 GPC5 GPC6 GPER1 GPHN GPI GPR137B GPR17 GPR176 GPS1 GRAMD2B GREB1L GRIK2 GRIP1 GRK6 GSDMB GSK3B GSPT2 GTF2A1L GUCY2F HDAC5 HDAC8 HECTD4 HEMGN HEMK1 HHLA2 HIBCH HIVEP1 HMBS HMCN1 HMCN2 HMGCLL1 HNRNPK HS6ST1 HS6ST3 HSPH1 IAPP IFFO1 IGF1R IGH IGL IKZF3 IL1RAPL1 IL27 ILF3 IMMT IMPA2 INPP4B INTS12 IP6K1 IPO8 IQCJ ITFG1 ITGA3 ITGA7 JADE3 JAK3 JAKMIP1 JMJD1C KANSL1 KANTR KCNC3 KCNK7 KCNQ5 KCNU1 KCTD2 KDM6A KEAP1 KIAA0319 KIAA1217 KIAA1549L KIAA1671 KIF3B KLC1 KLF16 KLHL5 KRT8 KSR2 L3MBTL4 LAMA1 LARGE1 LAT2 LATS1 LCN12 LDLRAD4 LGR5 LHFPL4 LIMK2 LIMS2 LLGL2 LMF1 LMNA LOC400499 LPIN1 LRMDA LRP1B LRRC15 LRRC37A2 LRRC4C LRRC63 LSAMP LTBP3 LYN MACROD1 MACROD2 MAGI2 MAOB MAP3K2 MAP3K3 MAP4 MAP6 MAPKAPK5 MAPRE1 MAPRE2 MAPT MARK2 MARK3 MASP2 MATN2 MBD5 MBNL1 MCM9 MCPH1 MDGA2 MECOM MED13L MEF2A MEGF10 MEI1 MERTK METTL24 MFSD1 MFSD11 MGAT4C MIER1 MIGA2 MLXIP MMP20 MMP24 MNAT1 MOK MPRIP MRPL4 MSANTD3-TMEFF1 MSH2 MSI2 MTA3 MTCH1 MTCL1 MTIF2 MTMR3 MTMR8 MTSS2 MVP MYADML2 MYDGF MYL12B MYO10 MYO15B MYO18A MYO1D MYO5A MYO5C MYOM1 NAALADL1 NAALADL2 NAMPT NANOS3 NATD1 NBDY NBEA NCEH1 NCOR2 NDC1 NDUFB6 NEGR1 NEK5 NELFB NEXN NF1 NFIX NHS NIPSNAP1 NKX3-1 NOMO1 NOMO3 NPAS3 NR1D1 NRG3 NRXN2 NRXN3 NSUN5 NUDT2 NUFIP2 NUMB NUP210L NWD1 NWD2 ODF2 OPN5 OPRM1 OSBP2 OTOF P4HA1 PACRG PALLD PALM2AKAP2 PARVG PAWR PBLD PBRM1 PBX3 PCDH15 PCID2 PDCD11 PDE4D PDK1 PDXDC1 PEPD PHACTR3 PHACTR4 PHF8 PHKB PIGQ PIGR PIN4 PISD PKN3 PKP4 PLA2G5 PLA2G6 PLCB2 PLCB4 PLCD3 PLEKHG6 PLEKHS1 PLPPR1 PLXDC1 PNKD PNKP PODXL POGZ POLI POLN POLR1B POLR1C POU5F1 PPARA PPM1D PPM1H PPP1R12B PPP1R1A PPP2R2B PPP4R1 PRDM16 PRKAR1A PRKCA PRKCE PRKG1 PRKN PRMT7 PRPF38A PRPF8 PRR14 PRRC2B PRRG2 PSD2 PSG9 PSMG2 PTAR1 PTBP3 PTCH2 PTK2 PTK7 PTP4A2 PTPN11 PTPN13 PTPN2 PTPN4 PTPRD PTPRE PTPRG PTPRJ PTPRM PTPRT PTPRU PYM1 QRSL1 R3HDM1 R3HDML RAB11FIP3 RAB31 RAB3IL1 RAB40C RAI1 RALGAPA1 RANGAP1 RASSF2 RASSF5 RAVER1 RBL1 RELCH RESF1 RGPD5 RGS22 RHBDD1 RHNO1 RINT1 RIPOR1 RMND1 RND1 RNF216 RNF24 RNF41 RPH3A RPH3AL RPRD2 RPS6KB1 RPSA2 RRM2B RSBN1L RSF1 RSL1D1 RSRC1 RTBDN RUFY4 RYR1 SAE1 SAFB SAFB2 SAMD12 SAMD4A SAMD7 SASH1 SCAMP2 SCAPER SCTR SEC14L2 SEMA3A SENP6 SFI1 SGSM1 SH2B2 SHISA9 SIDT2 SIN3A SKAP1 SLA2 SLC10A6 SLC12A6 SLC12A7 SLC22A24 SLC25A53 SLC2A5 SLC35E1 SLC35G2 SLC37A1 SLC38A12 SLC44A3 SLC6A20 SLC9A1 SLIT3 SLX4IP SMARCA1 SMARCA4 SMARCC1 SMARCC2 SMCHD1 SMG6 SMIM38 SMPDL3B SMURF2 SMYD3 SNTB1 SNX29 SNX30 SNX9 SORBS2 SORCS3 SOX5 SP7 SPAG16 SPAST SPATC1L SPATS2 SPIDR SPOPL SPTB SRC SRGAP1 SRGAP3 SRP68 SRPK2 SSH2 STARD3 STARD9 STAT5B STAU2 STK33 STON1-GTF2A1L STON2 STXBP6 SUCLG2 SULF2 SVEP1 SWI5 SYCP2 SYNE1 SYNPR SYP SYT16 TAC3 TAF4 TAFA2 TAFA5 TANGO2 TANK TAOK1 TAX1BP1 TBC1D1 TBC1D12 TBL1XR1 TCF12 TCF7L1 TDRD9 TENM2 TENM3 TENM4 TEX28 TFDP2 THAP5 THSD4 THSD7A THSD7B TJP1 TM2D1 TMC1 TMED10 TMEM117 TMEM181 TMEM182 TMEM217 TMEM240 TMEM51 TMEM63C TMTC1 TNFAIP2 TNPO2 TNRC18 TOP6BL TOX TPGS2 TPK1 TPRG1 TPX2 TRA TRAF7 TRAPPC9 TRO TSC2 TSC22D4 TSHZ3 TSLIG3B TSPAN4 TTC7B TXNRD2 TYK2 TYW1 UACA UAP1L1 UBE2L3 UBE2N UBE2O UBE2V2 UBR5 ULK4 UQCC1 USP10 USP2 USP25 USP34 USP43 USP6NL VGLL3 VMP1 VPS39 VSTM1 VSTM2L VTI1A VWA8 WASF3 WDR33 WDR7 WDR70 WDSUB1 WFDC8 WFDC9 WIF1 WNK3 WNT5B XIAP XKR4 XPO1 XRRA1 YAP1 YJU2B YY1AP1 ZBTB20 ZBTB44 ZBTB46 ZC2HC1C ZC3H6 ZC3HAV1 ZCCHC7 ZCWPW1 ZDHHC13 ZDHHC14 ZER1 ZFAND3 ZFPM2 ZFYVE9 ZHX3 ZMAT1 ZMYND8 ZNF112 ZNF143 ZNF160 ZNF207 ZNF268 ZNF273 ZNF333 ZNF41 ZNF48 ZNF536 ZNF548 ZNF681 ZNF70 ZNF716 ZNF75A ZNF8 ZNF846 ZNG1B ZNRF3

Column: pone.0252390.s008.xlsx-S5_Table-GeneA
Caption: derived germline DNA. Final qPCR screening for ctDNA were performed using selected primers (150nM) (**S5**)  List of junctions selected for ctDNA monitoring.Number of associates: number of mate-pair reads supporting the presence of the indicated junction. GeneA, GeneB: Gene interrupted by junction on either region.(XLSX)  Click here for additional data file
Genes (11): ABCD3 ACACA CDK12 DCTN4 DNAAF9 FGD6 FHIT IKZF3 MAGI1 PXDNL TOX

Column: pone.0252390.s008.xlsx-S5_Table-GeneB
Genes (7): ATRN EYA2 FHIT HNRNPK LLGL2 NMT1 PTHLH
